Paper: PMC11711495 (part 2 of 8)
Source: Rummagene, which extracts columns of genes from supplementary tables. Genes are given as human symbols even where the study used another organism, and not in the table's order.

Column: 41467_2024_54715_MOESM5_ESM.xlsx-L1_Severe_vs_Moderate-Gene_name; 41467_2024_54715_MOESM5_ESM.xlsx-L1_Severe_vs_NA-Gene_name
Genes (2160): FXR2, COX7A1, CDC42, CHST1, WWOX, PPP1R16B, NOP53, C1orf115, SLC2A13, SLIRP, PTPRJ, RHOT1, TYRO3, MARK3, MYCBP2, DAAM1, TMEM259, ACOT7, SDHA, NEUROD2, ARHGAP1, BCAN, CLIP2, PREPL, CAPNS1, AHNAK, SAMD12, ERBIN, CPNE5, RFX3, UBE2E2, GPC5, RUFY3, CTDSP2, IL1RAPL1, PMVK, RNF216, NLGN1, SMG7, SLC25A6, CNTN4, DPP6, STX8, TOX, CFL1, SH3PXD2A, TSPYL4, TMEM165, MICU1, RPL9, ARID1A, EEF1B2, DOC2A, GLUL, KSR2, PCDH9, R3HDM2, MYO1D, IQCK, THY1, ACACA, CXXC5, MYL6, CTBP1, B3GAT1, REV3L, JMJD1C, EXOSC6, PNPLA6, ADAR, RTF2, FAT3, PAK1, RNF145, ROBO1, SMARCA2, PARD3, NDUFB10, CDIPT, ETNPPL, UBE4B, PPP2R1A, ADD3, BABAM2, CLTA, STMN2, PALM, NPAS2, BMPR2, KCNB1, SCN8A, TIMP2, KIF3A, MAPRE3, EEF1A1, ADK, H2AZ2, TNRC6A, COMMD1, CBR1, GABRB2, GABBR2, GJA1, MARCKSL1, SETD5, ECE1, DIRAS1, SUMO3, HRAS, KIF1A, ARF5, MED13L, LRRTM4, RAPGEF4, PDP1, COPS9, SLC35F3, PPP3CA, ZNHIT1, SEM1, SYT11, SFPQ, ID4, JUNB, CDC50A, ALCAM, CAMK2B, HNRNPC, ATPAF1, RHEB, NDRG4, SELENOH, STX12, RPS6, SRSF4, STAG2, BNIP3L, RPL23A, GPR75-ASB3, CACYBP, ABI2, CCT7, GRK2, RHOC, HSPA12A, DYNLRB1, CDC42BPA, ST6GALNAC5, SULT4A1, APP, TRPM3, MLLT3, CCT8, CREG2, PAQR6, FAM168A, SGSM2, NDUFS8, ARPP19, DDIT4, CERS4, OTUD7A, HLA-E, DYNC1H1, GOLM2, CNTN1, ATP6V1H, PHYHIPL, MED13, PITPNC1, FBXL18, RIMS2, RPS3, RTF1, TCEAL2, EIF4A2, USP11, GRINA, SYN1, GADD45GIP1, DNAAF9, KLHL21, AK5, RPL14, NRSN2, SAMD8, RBM25, TTBK2, SNU13, SDC4, MRTFA, FMNL2, PRUNE2, SLC8A2, EXT1, FRMD4B, STK25, BRSK2, ATP1B1, CPE, OAT, RPL35, RPL13A, ETFB, RPL22, UQCRC1, HPCAL4, HERC4, NGEF, PRKAR2A, ADORA1, FBXL16, TSHZ2, NEBL, CHD3, FOXN3, WARS1, RPL13, UBXN6, ATP1B2, SOX5, PDLIM5, NDRG2, ATP5MJ, SLC4A4, SLITRK4, FAF1, DSCAM, MAP7, PLP1, LTAP1, MT-CO2, LSAMP, SESN1, FKBP4, CADM3, ADGRB2, YWHAG, MIF, GAP43, FEZ1, ZSCAN18, TPRG1L, TBC1D5, ITPR1, TF, CTNNA3, DOCK10, SSH2, EXOC7, ZMIZ2, RAB40B, GNB2, NDUFA2, DNAJB1, WSB2, NCAN, TRIM44, RGS12, ATXN2, FIS1, NDUFA1, CLIP1, MBP, ASAH1, ERBB4, CXCL14, MT-ND4, KLHL2, EIF4G2, ATP6V1F, NSD2, RAD23B, RHBDD2, UNC79, CAMTA2, PCNX2, NDUFAB1, MYRIP, NDUFS5, CERS5, DLGAP1, TNRC18, HSP90AB1, DEPP1, RPL27A, SPPL3, ATP5MF, GRIA4, CDC42EP4, STOM, GSK3B, OS9, STUB1, TMEM38A, ARFGAP2, HSP90AA1, KDM4B, HIGD1A, FLNA, PNMA1, PARK7, FOS, MEGF9, DNAJA1, HOMER1, APOD, ATP5F1B, FBXW5, SLC25A4, CYCS, RPS13, TKT, PDS5A, FKBP5, ARL2, TIMM13, THRA, GHITM, PSMD3, RASGRF1, RPL36A, CDH12, WIPI2, PBRM1, SCYL1, ZNF358, PGBD5, SLCO5A1, NUMB, SCRN1, SERPINI1, TSC22D3, SYP, MARCKS, PSMD2, CHMP4B, PNMA2, TMED9, RORB, GPS1, ARHGAP26, RNPS1, PON2, IMMP2L, RPL18, KLHDC3, TSPYL1, PCDHA1, GLUD1, ATXN10, CABP1, FAM107A, MYH9, UQCRH, PGK1, ANKRD11, SSBP3, BASP1, PSMC5, PTTG1IP, ABAT, ALDH6A1, MOAP1, LINGO1, SNAP25, FASN, RAB2A, NDUFB4, DYNLL1, SYN2, FLT1, TMEM178B, RYR3, SARAF, KCNN3, RPS3A, TMEM160, MMP24OS, DCTN2, ARHGDIG, CHD9, FOXP1, SIK2, RAB11FIP3, HYCC2, DIRAS2, RPRD2, NEFM, EID1, ARPC4, ZBTB18, CAMKV, RPL34, NUDC, FBXO44, PPP2CA, MYO18A, MT-CYB, FBXW11, RPLP0, HS6ST1, PFKP, EGFL7, ARF3, CKB, TPPP, NCEH1, RPL36AL, LRPAP1, HABP4, MAP1B, AP2S1, SGTA, TCF20, ATP6V0A1, ST18, SLC9A6, VCP, RGS6, VDAC1, ALDH2, MAST3, ELAVL2, CCSER1, RPS16, NME1, UBXN1, XKR6, DIP2C, AHCYL1, PRKCB, CAMKK2, ADAM22, DNM2, GRIN1, PLCB1, ATP2B2, FHL1, EIF3L, COX4I1, TECR, ARMH4, SLC7A5, TMEM130, ZMYND11, TXNIP, DPP8, GNB5, VSIR, COX8A, CHPF, ATP1A1, SLC38A2, PHAX, CCDC91, PSD, CCND2, RPL31, BEX4, EPHA4, SH3GL2, RPL26, HSPB1, SYNPR, MXD4, ADGRL3, ROBO2, CCDC88A, PRNP, IFITM2, SCD, CDC42BPB, APBB2, B4GAT1, DNM1L, GABARAP, RPL41, KIF5A, KBTBD11, KAZN, SCRG1, FOXJ3, FADS1, FBXO2, HSBP1, OGA, SPP1, DDX3X, CIRBP, TAFA2, INPP4A, ANAPC16, COL5A3, PUF60, TMCC1, PCBP4, SLC27A1, GPATCH8, MAP4K4, BIRC6, HNRNPU, CERS1, AEBP1, OPTN, ABL2, MT-ATP6, ENC1, HOPX, GRIA3, ZNF365, ZCCHC24, SERF2, RPL17-C18orf32, SNX29, WASF3, PTPRT, ATP6V1C1, OMG, GAB2, PIP5K1C, TUBA1A, AP2A2, TAGLN3, RPL37A, CABLES1, PPP3R1, C1QB, SOD1, MZT2A, MRPS26, RABAC1, CLASP1, HDLBP, CDK5R2, SLC6A1, UBE2Z, NBL1, PEBP1, GALNTL6, ALKBH5, SIL1, OGFRL1, FNBP1, SMARCD3, NUCLEOLIN, NDUFB9, KCNAB2, MACROH2A1, TCF4, ZHX3, EIF1AX, TBCB, NALF1, FBXO42, SRP9, PGM2L1, NUDT3, FYN, DAZAP2, UQCRQ, NCOR1, RPS20, NR3C2, TXNL1, CNNM2, ANKHD1, CPLX2, NAV2, DTNA, LAPTM5, SNRPD2, CYP51A1, MAG, RPS14, ZDHHC20, ATG13, GAS6, WFS1, PCMT1, WDR83OS, ZBTB16, DNAJC6, RTL8C, SPTBN4, ZSWIM6, CLDND1, DCAF11, G3BP2, NDFIP2, ABHD12, IP6K2, DIP2B, SCAI, RPL36, TRIR, C3, MAML2, GUK1, IQCJ-SCHIP1, RPL30, COBL, RERE, S100A6, COX5A, DCXR, CD99L2, NDUFS2, LMBRD2, FHIT, TGOLN2, PAFAH1B1, SRSF5, IGSF8, DSCAML1, SLIT1, SH3GLB2, NDUFA11, CHRM3, APOL2, ZNF385B, JPH4, BRK1, MT1X, PLEKHB2, MRFAP1L1, TAPBP, PIP4K2B, DENND5A, PLCL1, DLC1, TAFA1, NT5C2, SHANK2, EPHX1, MAP2K5, NCALD, CAP2, CYC1, CACNB2, CD74, TMEM219, MAP1A, GLIS3, GLS, PRDX2, RAP1GAP, UBR5, ABLIM1, POMGNT1, RPS11, SEC14L5, COPRS, RNASE1, IRS2, NEDD8, TMEM258, RUNDC3A, CSMD3, GATAD2B, ATP5ME, STAG1, FRYL, TRAP1, ATCAY, TPT1, CLDN11, MTUS2, CHCHD3, GPHN, PRKAR1A, ADGRG1, ATP5PF, NDUFS1, PPP3CB, COX7B, SUGP2, SNCA, ZFYVE27, ITPR2, ACTR2, CLCN3, COX7A2, AOPEP, CLSTN3, C12orf57, COX5B, ZFAND5, LZTS3, CHMP2A, UBL3, RAB11B, UQCRC2, MT-ND3, PCDHGA1, ZBTB35, SUPT16H, ELAVL3, GDA, HPCAL1, SNCB, RAP2A, LAMTOR4, CHKA, ADCY1, CHL1, TSPAN7, MCL1, ATP5F1A, DDB1, COPE, CRY2, SGCZ, MT1G, HECTD1, ITFG1, YWHAH, NDUFA10, POMP, SYNJ1, HK1, DAPK1, DNER, KCNT1, GPX3, FAIM2, CUX1, RPL15, DLG1, TUBB2B, PI4KA, DPP10, RPL11, ZEB1, TMEM9B, ADGRV1, KCNQ5, PPP1CB, RIMS3, RAB6A, BEX2, MAP2, MYO10, NLRP1, MACROD2, PEA15, MT-ND5, WDR7, ABR, DGKG, MAGED2, MACF1, KCTD2, HNRNPA1, HFM1, FCHSD2, PLXDC2, KAT6B, GIT1, CTNNA2, UBA52, IDI1, SCAMP5, UBR2, ADCY2, RAP1GAP2, SPARCL1, PFDN5, ANKRD13D, WWC1, CALM1, NAP1L2, DOCK4, AP3D1, PRRT1, TLE5, SCN2B, SHISA9, EPAS1, SLC6A7, GRM5, SLC20A2, ERC1, PYGB, RTN4, ATP5F1E, NAP1L4, MICAL3, FTL, NEDD4L, RBM6, TPP1, AARS1, R3HDM1, JPH3, PSMB5, EIF3K, MFSD12, SOX9, SSX2IP, ADGRL1, CAMK2D, PPFIBP1, ROGDI, SELENOM, IPO5, YWHAQ, SNN, TBR1, PHACTR3, EIF5B, DGCR2, TENM4, PGAP4, ERI3, LARS1, DCAF6, NUCKS1, SFXN5, PLXND1, RAB6B, HOOK3, TRAK1, C18orf32, PAFAH1B2, KNDC1, GRM7, PSAP, PALM2AKAP2, RPS17, WAC, EIF5, CCDC85B, PCBP1, SLC1A2, LY6H, DLG2, PSMB1, ARLN, CTNND2, ETS2, SOS1, BSCL2, DNM1, GABARAPL2, SLC38A1, CEBPD, CADPS2, KCTD17, MICALL2, DDN, RPS12, RAPGEF5, ATP5MC3, SSU72, RORA, TFDP2, FAM13B, ILF3, TNRC6B, RPL32, TCEAL4, N4BP2L2, CD63, SLC1A3, ELK1, MYO6, ATP5MC2, DHX30, KHDRBS1, LGI4, MSI2, RPS6KA5, HMGN3, HNRNPUL2, ATP13A2, NR3C1, LARP1, CLDN5, KPNB1, DHFR, ANKRD30BL, OGDH, SUMO2, GPI, NRXN3, DMD, PTPRK, NCOA7, FKBP2, GDAP1, EWSR1, ARFGAP1, UQCR10, PPP6R3, BEX1, MT-ND1, REX1BD, MATR3, BAIAP3, MZT2B, ATP2A2, SV2B, TAF15, BCAS3, ENOX1, CSGALNACT1, RNASEK, CTXN1, BRAF, GABRD, MINK1, VPS28, NDUFS3, NUDT4, CNN3, LSM14A, WNK1, DAAM2, STOML1, CCDC3, PITPNA, RB1CC1, STMN4, MARK4, H1-10, CLTB, LUC7L, GFOD1, UBA2, SNAP91, PGRMC1, HIVEP3, MAPK4, HDGFL3, WASF2, RHPN1, USP34, GABRG2, PFDN2, ATP6V1B2, SCOC, ARHGDIA, TIAM1, XPO1, ACTN4, NSG2, IQSEC2, ATRNL1, IQSEC1, SCAPER, REEP2, PRPF19, ATP6V1G1, NDUFB7, CBFA2T2, SRSF11, MYO9B, ENG, KIFC2, BBOF1, TBCD, TERF2IP, DUSP8, SUPT5H, SLC14A1, PEX5L, HIF3A, DSE, ST6GALNAC3, AP2M1, PRKN, UNC5C, TCF25, RPLP2, VPS4A, NME1-NME2, NTM, RXRA, ASH1L, ENO2, MMP17, TOMM7, IPCEF1, PRPF6, MAPK1, SEC14L1, EFNA5, MLLT10, VAMP2, ARL6IP1, NELFB, RPS9, SLCO3A1, PSMD4, POLR2I, KIAA1549L, TMEM151B, NDRG1, TMSB10, HSD17B4, MGST3, EPB41L3, CDC34, LRRC7, ADGRB3, MAP4, INPP5F, MCRIP1, PRICKLE1, ATXN7L3, CLIC4, NFE2L2, RAD21, PRDX1, CSDE1, RPL18A, CCK, FAM131A, NDUFB8, TTC9B, RPL38, RPL7A, CARM1, VPS13B, NSF, DMTN, MFGE8, UNC5A, RALYL, XYLT1, DDX24, MAGI1, IGF1R, SEC62, RUSC2, SYT7, HLA-A, HSD11B1L, CASKIN1, CTDSPL, ADD2, GNB1, CRLF1, NCAM2, SRI, FRRS1L, SYN3, ATRX, KCNH7, CCDC124, HLF, DIAPH2, ATP8A1, YWHAB, NARF, PLD3, NENF, MKLN1, ACTG1, MT1E, PTPA, GALNT9, TRIM28, CCNH, SLC3A2, NEO1, CLPTM1, CDC37, HNRNPA2B1, XRCC6, VAPA, ECHS1, GNG3, PTPRG, KIAA1191, TUBA1B, PRXL2A, RNF4, PPP2R5E, TOLLIP, STMN1, CASKIN2, ATP2B4, PRKCZ, TUBA4A, AFF4, CEND1, GRB2, SCN1B, APC2, ZFHX3, HBA1, RGS7, FAM171A1, UQCRB, CELSR2, KIRREL3, SCG3, METTL26, NACC2, GABBR1, PTMS, AKAP11, MAPKBP1, KCNA2, SLC6A17, IFITM3, KCNH1, ATG7, GPX4, EPM2AIP1, PUM1, PCBP2, GPS2, ALDH1L1, AKAP9, TUBB4A, DENND1A, DOCK3, MT-ND6, TOMM20, KCNQ2, NDUFC2, TCEA2, MAZ, TSC22D1, HSPA9, NLGN2, TMEM14B, SUPT6H, PLCD3, LGI3, TNK2, ATP6V0D1, ELAVL4, LRFN5, MLF2, GPRASP1, EIF1, RALGAPA1, TNRC6C, LMBRD1, CAMKK1, TRMT112, HHATL, KIDINS220, MAP2K4, KAT2B, RPL35A, ACSL6, PHPT1, RPS18, MTUS1, LINGO2, DENND5B, ZFPM2, CRMP1, PIN1, PNMA8A, SEMA4C, APLP1, HINT1, LHFPL6, PDE4B, MSRA, HIPK2, GRAMD1B, SETD2, ZC3H7B, MTPN, TCEAL3, ZFP36L2, ANXA11, MRAS, PRH1, TJP1, ADCY3, EXOC4, ICA1L, ATP6V1D, LY6E, BRI3, RABL6, CACNG8, NQO2, ATP9A, DENND4A, CAND1, MAPRE2, RPL29, SGK1, RPS15, TUBB, MDH1, TMBIM1, DPYSL2, TRAPPC9, PAIP2, ATOX1, TMTC1, SLC2A1, DYNC1I2, BCL6, PPA1, ISCU, PPFIA3, CHCHD2, PACSIN1, SYNGR1, MYL12B, PAQR8, POLR2A, OPCML, IGF2R, THRB, GSE1, SEMA6B, ATG4B, NDFIP1, GAPDH, CAMLG, ARL8A, KDM2A, FGF1, ADD1, ARID4B, RPS4X, TSPYL2, YARS1, KIFAP3, BRWD1, PDZD2, BRD4, NRGN, TUBB2A, NAP1L3, ILK, ATP5IF1, HSPA5, USF2, RPL8, TPCN1, OCIAD1, SCARB2, CAMK2A, PNKD, TXN, KDM4C, PSMD13, SYT4, PRRC2C, EEF1A2, SORL1, ELMOD1, ELOB, SUN1, WDR13, SGIP1, ITM2B, KCNC2, BAG6, IGSF21, HCFC1R1, ATP1A3, STX1A, VDAC3, PTPRN2, MRPS21, ASIC2, DHCR24, NFIC, SYNGR3, FSCN1, ADAP1, APMAP, RASD1, BRSK1, TMEM132A, MAP3K13, C1orf216, COX6C, LIMCH1, GABRG3, CCT3, FRMD5, OSBPL8, RYR2, LPP, YWHAZ, PDE4D, MICOS10, CLCN7, TTC28, BICRAL, XRCC5, FADS2, PXK, MT-CO3, NR2F1, DOCK9, CTSB, EEF1G, FBXL20, NKAIN2, GBF1, SF3B2, RABGAP1L, FLRT2, FMN2, RPL12, ANKRD17, TRIM37, ITGB4, CNTNAP5, DDR1, FEM1B, USP22, RPS21, GALNT11, MICAL2, PRDX6, SYT1, MT-ATP8, MAGED1, CDK19, TPI1, NCKAP5, MORF4L1, RAPGEF3, PDZRN3, ENO1, NFE2L1, BRI3BP, SDC3, SLC22A23, IDS, HBB, PRKCSH, VMA21, FBXW7, CLCN4, AGAP3, EDF1, UBE2B, CELF1, CDK13, PLEKHO1, CSRNP3, KCNMB4, NFAT5, CX3CL1, ZBTB20, RPL23, ARL8B, APBA2, CTDNEP1, CYP46A1, SPATS2, TMSB4X, MID1IP1, NMNAT2, HGS, WDR47, NEFL, HDGF, PACS1, BCAS1, DDX6, ITCH, ZNF428, SIRPA, SAMD4B, GRID2, RSRP1, EHBP1, RPS28, SUB1, NCKIPSD, AMPH, PTK2, SORCS1, CELF4, RPS24, CLIP3, NDUFA3, HUWE1, RPL5, CNBP, SPTAN1, JUN, TBCA, RCAN2, SLCO4A1, PRKACB, TULP4, PNMA3, NAPA, BAIAP2, PLXNB1, MLLT11, OPHN1, LYNX1, MEF2D, CLTC, COPA, STMN3, CNRIP1, SASH1, UBE2V2, RPL27, AP3B2, MT-CO1, BEX3, LDHB, SSR4, MIDN, LDLRAD4, LANCL1, NIPBL, PIGQ, PDE4DIP, ASPNAT, LDB2, PNISR, GPX1, LGALS1, ARL6IP5, SHC2, CAMK2N1, USP47, PHACTR1, FGF12, KHDRBS2, STARD7, TMEM205, PHYHIP, NDUFC1, RACK1, OAZ1, RAP1A, SLC4A10, LRRC4C, ZNF638, MGAT4C, NAV3, TAOK3, HSPA8, ATP8A2, CMTM4, ARL15, MOBP, CYFIP2, SORT1, MT1F, IFI27, MAP1LC3A, TM9SF2, RPSA, HNRNPK, CALY, GNA12, SH3BGRL3, KLC1, TPST1, SPIN1, PSMD1, RAN, WASF1, AUTS2, PTPRM, CAPZA2, GABRB1, STAT3, FRMD4A, ATRN, YPEL3, PPM1E, SKP1, NELL2, PJA2, RPL37, ARF1, UBB, PLPP1, RAPGEF1, SCD5, PDZD4, RNF187, KANK1, TOM1, BLCAP, SCN3B, PINK1, ATF4, CIAO2B, HS3ST4, CALN1, C1orf122, INA, EFR3A, PIK3R1, CACNA1C, SEC11C, PTPRD, FAU, PCSK1N, KRTCAP2, SORBS1, SLC39A10, KHDRBS3, ARB2A, FAM219A, FMN1, EML6, NDUFB2, VXN, STX1B, TSR3, ID2, BCLAF1, CNDP2, RPH3A, SLC44A1, KTN1, PPP1R7, ACAP3, GUCY1B1, RGS5, CAMSAP2, SRPK2, RAB18, COX6B1, ATP5MK, JTB, MAPT, RBX1, NPDC1, MT-ND4L, SLC1A4, UBA1, FUS, PHIP, ATXN7L3B, TRPS1, DBI, CD47, GAS7, TCF12, SMAP1, NSMCE2, AEBP2, NDUFA5, KIF5B, ARAP2, CIT, ANKH, LARGE1, EPHB6, TEF, RETREG1, ARNT2, RPL21, TOP2B, ID3, RAB10, WASL, HSPA1A, ZKSCAN1, NPAS3, BBLN, NRG3, MTCH1, MADD, JUND, RPS25, NIPAL3, EPHA6, SBF2, PRMT2, TECPR2, AFF3, RNF208, CACNA2D3, TM9SF3, METRN, DCAF8, HECW1, CHN1, KCNQ3, BMERB1, PKM, KCNIP4, C11orf58, NAPEPLD, ARID1B, PMP2, INSR, SNRNP70, CHGA, POLR2L, FXYD7, GDI1, GATD1, EPN2, DYNLL2, STXBP1, ABCA3, TMEM9, TXNL4A, KIF21A, TPM3, BLOC1S1, SPRYD3, PTBP2, BLTP1, RGS4, FGF14, MRPL28, SDCCAG8, RDX, PPM1K, SIPA1L1, RPL7, YPEL5, SNTA1, AGBL4, GRID1, SLC25A3, FDFT1, ATL1, ZCCHC7, KIF1C, DGKI, RCN2, NCOA1, VPS35, DPP7, PPP1R13B, SETBP1, RAB31, PODXL2, CAMK2G, EPB41L1, SELENOO, VGLL4, DYM, RASGRF2, FLOT1, MYO9A, CPLX1, COX7A2L, CADM2, RNF11, ATP6AP2, LRP1B, C9orf78, PSIP1, RDH11, SPCS1, SYNE1, PIP4K2A, ELMO1, SPOCK2, CCM2, UBL5, JAM3, ELF2, RAB11A, NICOL1, HNRNPD, PBXIP1, NUAK1, DCTN1, SYNPO, NDUFS6, TAX1BP1, SLC39A11, SYBU, KCNMA1, DDX17, TUBB4B, PPP1R1B, BEX5, WBP2, CHSY3, RBFOX1, HIP1, ERC2, ZMAT3, HOOK2, TPD52, CA11, CRIM1, RASAL2, COX7C, CHCHD10, NDRG3, IPO13, NACAD, UCHL1, LMTK1, CADM1, SLC12A5, USP54, ARHGEF4, DLGAP2, HECW2, UROS, MGLL, GDF1, PRKCG, CDKAL1, AZIN1, SMG6, PTOV1, VPS41, PLPP3, CNKSR2, SPECC1, PPP2R2B, TSPAN3, USP7, PHF20, SEZ6L2, ASTN1, ATP6V1A, CBX5, NISCH, RPL4, HNRNPA0, NDUFB1, COXFA4, NLGN4Y, FRMPD4, NAA10, UBE3A, HSPB8, GOT1, SHC3, DCLK2, GNG7, PDE2A, GOLGA4, RAC1, CTSF, BCL2L2-PABPN1, EXOC6B, CHD5, DYNC1I1, ST6GAL1, RER1, AKAP8L, NDUFV1, SERINC1, NAA38, CBX6, PPT1, CUX2, NPTX1, WDR82, FER, RAD23A, LRP4, CTSD, COX6A1, FAM168B, SRP14, RANGAP1, ANXA6, CPEB3, PSD3, GDI2, TSC22D4, PRKG1, UBE2N, VSTM2L, OTUB1, RPL3, HIVEP2, CRYAB, LNPEP, AURKAIP1, APLP2, BTBD9, TENM2, PFN2, AHI1, CSPG5, SELENOW, ATP2B1, ANAPC11, HMGCS1, EIF4G3, PLEKHA5, RAMP1, CACNA1A, HDAC4, RPS7, UPF1, VTI1A, RPS26, HBA2, ASTN2, DOCK1, UBQLN2, GRIPAP1, ST8SIA3, BSN, REEP1, SCG5, SLC17A7, NDUFA13, ST13, SVOP, RHOBTB3, NUPR1, NONO, LDHA, SIPA1L3, GSTM3, NPTXR, RAP1GDS1, SMIM29, HNRNPDL, ARPP21, KIAA1217, RTN3, APBB1, DSTN, AUP1, ANKIB1, BICD1, MINDY2, ZNF609, ATXN1, PPP5C, CYB5R3, FAM217B, FXYD6, RPLP1, IDH2, SNX3, STXBP5L, TM2D3, PTK2B, AHCYL2, NCAM1, RPL10A, TMEM59, PNMA8B, MAPK3, MAGI2, ACAP2, CDH20, DPYD, HSPH1, AGAP1, CRACDL, REEP5, PSD2, LRRTM3, MTDH, FBXL7, BRD10, UBC, OAZ2, SSR1, SMYD3, UGP2, MBOAT7, PSMA7, ASRGL1, MORF4L2, ZNF483, QKI, ACADVL, RPS23, ADCY9, LONRF2, MRPL41, SLC22A17, TSLIG1, MT3, CTTN, DTX3, NALCN, PITHD1, NUDCD3, VIM, ACSL3, NAT14, MICOS13, LUC7L3, IFI27L2, SET, BAZ2B, RPL28, C11orf96, NACA, TAGLN2, TTC7B, PRKAG2, FKBP1A, BNIP3, CYRIA, HNRNPA3, CARMIL1, NPTN, NABP2, BAD, ABCC5, GRIK2, QDPR, SIK3, PRPF8, MBD5, CLSTN1, ATP1A2, CYRIB, LPIN1, ITSN1, GRIP1, RTN1, NGRN, GABRA1, RPL10, HSPA13, LRRC8B, AQP1, MAP3K5, ATP5PO, NCKAP1, HAGH, GRIA2, PEG3, TNIK, NME3, VSNL1, KIF13A, SPIDR, MAL, DCC, CSMD1, NF1, PC, ATP6AP1, PKP4, CHMP3, SAP18, CALD1, CALM2, SCAND1, WDPCP, HDAC9, KCNJ3, SSBP4, LSM4, EIF3I, NEMF, SHISA4, ARHGEF12, GFAP, KANSL1, ATP5F1D, BCAP31, ARHGEF9, KIAA0513, CDK17, RAB3A, ITSN2, BPTF, CNTNAP2, B4GALNT4, SH3D19, OPA1, FKBP8, LRRFIP1, PLAAT3, GALNT18, SF1, GNPTG, LMO3, CPT1C, NFIA, RPS10-NUDT3, GRIK5, ZMYND8, FTH1, PITPNM2, NDUFAF8, ALDH7A1, FXYD1, RPS8, NAV1, MAPK9, SPINT2, SCN2A, GABARAPL1, AP1M1, SNED1, BTBD3, CTIF, SLC25A11, ADGRL2, MYO5A, PPP2R2C, PDPK1, DST, PHLPP1, OSBP2, CAMK1D, RELL1, LRBA, PSMB4, ROMO1, MRTFB, CNTN5, ACTR1A, NAP1L1, BSG, TMTC2, ZFP36L1, MRFAP1, PTPRN, PKNOX2, ULK1, SERINC3, GPM6A, YWHAE, PSMC3, CRK, ASAP1, PKIA, ANKS1B, NCDN, SLC25A23, ATP5MC1, PPP6R2, ENTPD6, PPIA, TTC1, CDS2, TRIM2, GOT2, CALM3, RPL19, SNRPN, PTBP1, CSTPP1, CUTA, MAPK8IP2, PLXNA2, PSMD8, GNAS, DKK3, CKAP5, RAB5B, SNTG1, FUT8, CDIP1, WLS, MDH2, ARL3, SMAP2, GSTP1, CLCN6, SORBS2, NRG1, RPS10, LMO4, TMOD2, RAB3C, SRRM3, SV2A, MAP1LC3B, HSPE1, HACD3, OLFM1, RRAGA, MT-ND2, PRKAR1B, ACTN1, KIF3C, KCTD1, SAFB, ATP6V0E2, ATP6V0B, NEURL1, TUFM, MRPL20, NECAB1, SRRM4, ACSS1, NDUFS7, KIF5C, TMEM59L, RFX4, DNAJB2, GPC1, TMEM248, ZNF385D, CACNA1B, DAB1, RETREG2, RPL6, BTBD8, CANX, CDH4, UQCR11, DNAJC5, NDUFB11, CRIP2, PDXK, SLC48A1, AK1, APOE, PPP1R14A, SGK3, ZFAND3, KIAA1671, ARPC2, SERPINE2, ATP5MG, PKIG, AMBRA1, RPS27A, VWF, PRDX5, UNC5D, CST3, MDGA2, NAPB, MAP7D1, EPN1, KMT2C, ARHGEF7, CLEC16A, TMX4, MAP2K1, KCNH3, ATP6V1E1, TTYH2, MYL6B, TMA7, TMEM132D, PTMA, S100B, ZFTRAF1, APOLD1, SHTN1, IGFBP7, CDK5R1, GPR162, ITPKB, GOLM1, FAM171B, RPL24, ACTB, P4HTM

Column: 41467_2024_54715_MOESM5_ESM.xlsx-L2_3_Moderate_vs_NA-Gene_name
Genes (1311): ITM2B, CELF2, STMN1, RPS15A, UGP2, SNCG, CKB, ENOPH1, SBNO1, PLCB1, VPS29, SPIN1, RPS20, SNX32, NPRL3, RPS15, TMEM94, EFNA3, RSL1D1, NLRP1, MAPK6, RLIG1, DENND6B, ZNRF3, MT-CO3, DOCK4, EIF5B, NOXA1, RETREG2, FARP1, MIEN1, CSRNP3, PTPRJ, ALDH3A2, TAF10, EFHD1, LAMP5, TMA7, PURA, TMEM50A, SCG3, ELK1, JPH4, VWF, MGAT4C, HNRNPH1, THOC7, PAK5, APC2, TMSB4X, CACNG3, OSBPL8, KDM5B, GDI2, MAP1LC3B, PON2, GAP43, SELENOH, RAB11A, HSPB8, COP1, ZFAND3, TMEM158, SDHC, KLF16, MICOS10, CIPC, CHMP5, IGFBP7, GDF1, DAPK1, REXO1, RTF1, DNAJB6, BEX5, SUMF2, NDUFA12, HNRNPDL, CYRIA, NPAS3, GAA, DCTN1, FAM219A, ATN1, IFITM2, LDLRAD4, TPP1, EIF5A, PSMB6, PRDX1, RBM14-RBM4, PAK1, ETNPPL, MT-ND6, ABLIM1, ADGRB3, VPS13B, ADAM15, RER1, VMA22, EZR, POLR2A, STK32C, AHNAK, STXBP6, CHD6, RIMS1, TAOK1, HDAC9, HLA-B, NDUFA10, SLC25A44, ATP6V1F, STMN3, TBCA, IRS2, LNPEP, TOM1L2, RPS27L, CARHSP1, RUNDC3B, TNIK, RPS10-NUDT3, TMEM9, RAB24, RHOBTB3, PPIG, FKBP5, MEAF6, ANKRD24, SEMA7A, RAB3GAP2, NRXN3, ADK, NDUFC1, FGFR3, HDAC11, PIP4K2A, CEBPD, SLC3A2, MADD, NDUFA5, CAP2, DHCR24, SNRNP25, CNDP2, G3BP2, AP3D1, SAMD8, RGS4, DOC2A, NKAIN2, DNAL4, TMBIM1, SYT5, E4F1, NAA10, EXTL1, LPCAT4, FASTK, UNC79, DPP10, PPP1CC, DYNLL2, TMEM132A, KIF3C, NOLC1, RPL18, TSC22D1, SGIP1, LCMT1, JADE2, CAMK1, OST4, DBNL, CAMTA1, SKP1, BCL11A, DIRAS1, GUCY1B1, ATP2B2, NOC2L, PIAS1, HLA-A, PNMA3, EGLN1, SPRED1, PGRMC1, LAMTOR1, ORAI2, NICOL1, ADCY1, TOMM40, NTRK2, RCN2, PFKP, SF1, ARPP19, PFDN2, SHANK2, DCTN6, STRN4, SEZ6L2, PDAP1, HOOK3, ICAM5, SLC4A10, NGEF, C11orf58, RPS29, USP11, CSNK1E, ZNF791, TSPYL4, BRWD1, ADCY2, ITGB1BP1, CDYL2, GPX3, TRIM9, KLHDC10, MLC1, SF3B2, PDCD6, MDGA2, HPRT1, ZDHHC22, IDH3A, CNTN2, RTL8A, PRDX6, POM121C, MED10, SLC25A39, CIAO2B, DDA1, HDAC4, RGS7, CYCS, FXYD1, GNAS, TERF2, METRN, APLP1, TMED8, SLC8A2, DPF1, GNG7, RPL41, WSB2, WBP2, HFM1, GSTA4, TENM2, NEFH, GTF3A, BSG, GNAZ, ISG15, HDAC5, TCF20, OPA1, UNC5D, SNTA1, KLF9, DTNB, LRRC8A, GPHN, BORCS8, FLYWCH1, DCTN2, ARHGDIA, TUBA1A, NAT14, GAS7, SYBU, GRIN2B, FXYD7, HIPK2, EIF3D, B4GAT1, NAA60, CMSS1, HSP90B1, HOPX, ANKRD12, VGLL4, APOE, PTTG1IP, EIF1AX, RALY, HOMER1, TRAPPC1, KALRN, PANK4, PRKCG, TECPR1, UBE2V2, ZCCHC17, EHBP1, RPL17-C18orf32, ARL4C, CALM3, SHC2, CYFIP2, BTBD8, LRPAP1, N4BP2L2, HMG20A, LY6H, NUMB, RGS11, CARTPT, BBOF1, CD81, SLC44A2, SYNPR, COX20, LDOC1, CHCHD10, DHFR, RALGAPA1, ATP5MF, ENTPD6, PIK3C2A, DUSP8, RPL29, FOXJ3, SYNPO, MED24, DLG4, VSIR, HEPN1, TCEAL2, MAN2C1, FAM120B, SEMA3B, NOVA1, RFTN1, RAP1GAP, EIF4H, R3HDM2, NAV3, FAU, EIF4B, CUTA, TUB, POLR2L, GALNT17, NDRG2, TP53BP1, DGKG, MRPL57, ARL2BP, SART1, PLK2, ABHD12, REPS1, NDUFA2, NOVA2, SUN2, CHMP2A, EFR3B, MAP1LC3A, TGFBR3L, RFNG, ACOT7, ANK3, TCEA2, ZDHHC14, CABP1, NCDN, SAMD14, C1QL2, AGPAT1, ADCYAP1R1, EGLN2, SMIM10L2A, IVD, RC3H2, MPC1, ITM2C, NDUFV3, GSN, SPTB, ATF2, DDAH1, COL5A3, DGCR2, GARNL3, RAB40C, RPS6KA2, RPL35A, PBXIP1, NCOA7, NME1, CHCHD2, PRKCE, SLC43A2, TSPAN14, CDIPT, SIPA1L1, FAM131A, LSM14B, CCDC25, SLC9A6, PDE8B, ATP6V0D1, ANO3, CHGA, NAP1L3, MAPK9, SLC4A4, DDX39B, SEC62, GNPTG, MARK3, PNCK, CNNM1, FBXO3, FKBP2, INF2, IDH2, TUBB2B, ARF5, DPM3, CDK5R1, ACAA1, ADRM1, RABGAP1, TCEAL7, WBP11, PSMD10, CARMIL2, TLE1, SCOC, IQSEC3, CCDC91, GLG1, RPS5, RNMT, MT1F, LDB2, ADGRL3, AGBL4, RPS14, ZNF385D, PDIA2, AKT3, UBE2QL1, GBF1, SLC17A7, PHACTR3, ACTN4, TACC1, TRIM39-RPP21, KEAP1, RNF24, MARK4, RPS27, VGF, RNF130, ASS1, FAF1, CDIP1, ATP6V1D, MRAS, WDR82, SCAF1, UBXN1, YME1L1, CPNE4, PRKCSH, CCT8, ARPC3, SCRN1, RPL14, BBS2, CHRM1, PTGDS, TMEM132D, IPCEF1, HARS1, SUB1, CYRIB, ASAP1, NCALD, WLS, SYT13, HEXIM1, UBR2, NALCN, PRR13, KCNF1, SBF2, KBTBD11, SGCB, MT-CYB, LIN7B, MT2A, RPS7, IFITM3, PRDX3, DMWD, SCAI, PTP4A1, UPK3BL1, NREP, CNTNAP5, RPL22, LINGO2, NDUFA6, PAF1, BANF1, USP22, RPS18, CD200, TELO2, RPL6, TBCB, MFSD12, NIPSNAP1, RPS6KC1, DNAJC18, MRPS21, PRRT2, SETBP1, ZNF703, BTBD3, YWHAE, SLCO5A1, SVOP, UBA1, RFK, ABI1, VEZT, PFDN1, PSMB2, SUGP1, GABRB1, PRKCA, ZDHHC8, TM9SF4, XKR4, HSPA1A, PSMG3, ATP5MK, EIF3J, DCLK1, LSM3, CHRM3, ETS2, MGST3, GCC2, NOL4, CAMK2B, SPAG7, ATP6V0B, SUGP2, RPAIN, FTO, BEX3, CACNA1A, ALDH1L1, HPCA, FMN2, METTL26, TPPP, DIAPH2, PRKCZ, AUP1, VOPP1, TUBB3, RTN4R, PRXL2B, IP6K1, GUK1, LRFN4, MT1M, SOD1, CFDP1, SDC3, RUNDC1, EXT1, SDCCAG8, NUCKS1, DNLZ, MPC2, IPO5, THRB, ABCC8, TP53I11, TMEM50B, RPL36A, CDC123, ZFAND5, TSPYL2, CDH12, AARSD1, ANKRD30BL, PKNOX2, EGFL7, RNF44, SLIRP, TM7SF2, CCDC124, CACNA2D1, FOXP1, CRMP1, RPH3A, FAM162A, DVL1, NTRK3, ENY2, MAZ, LRFN5, SLC39A10, LRRC41, SLC35D4, PHAX, SH3BGRL3, DAAM1, SELENOP, IRF2BPL, ALDH5A1, DNAJC8, RAPGEF3, NAPA, NSFL1C, PRICKLE1, CABLES1, CAPZB, KCNIP2, GABRA2, DDX42, SV2A, TRAK1, MAST4, PNMA6F, PLEKHB2, P2RX7, PNPLA6, NEFM, CRY2, POLR2K, NHP2, H1-10, ARID4B, MRPL55, DGKB, FAT3, LRRTM3, CDH8, KCNQ2, BAP1, MT1G, TSC22D3, CCSER1, PAM, ARB2A, TUBA4A, PINK1, BABAM2, ELAVL4, SDF4, EPB41L4B, RPL35, LMTK3, ASIC2, ATG7, RPS25, ANTKMT, R3HDM1, STARD3, SELENOK, ZFYVE27, F3, MTFR1L, SFXN5, PNPLA8, SAMD4B, HPCAL4, SLC6A7, C3, COL26A1, R3HDM4, THRAP3, SEMA6D, FBXW7, TSLIG1, EIF4EBP2, MPHOSPH8, ATP6V1A, HNRNPA0, COPE, PLEKHA5, DDIT4, RHEB, KCNJ10, CLPTM1, SGK3, GPR75-ASB3, DNAAF9, SRRM4, CAP1, ZCCHC24, EXD3, NAA20, ANGPTL4, DMTN, TBC1D9B, ZFYVE21, FAM193A, FAM81A, PLP1, ADIRF, DKK3, SRM, CPE, ACTG1, STOM, PCYT2, ENAH, NAP1L5, MRPL41, DOK6, WFS1, C1QBP, SERINC1, TERF2IP, GALNTL6, NT5C3B, PRDM8, PTCD3, NISCH, ERBIN, RCN1, SYNDIG1, IFT43, RPS3, SCRG1, CHP1, ZC3H13, SPTBN2, FNDC4, JMJD1C, B3GAT1, PPP2R1A, RAB3C, NPAS2, PDCD5, NSG2, TIMM17A, KCNH3, OPN3, HIGD1A, MAPRE3, NDUFA3, ITPKA, WASF3, ABAT, INTS10, UBE2J2, UNC13A, GABRB2, EGR1, SCD, CLOCK, ADGRA1, RABAC1, C2CD4C, WIPF2, CDC42EP4, DPM2, SERF2, RPS19, TAFA1, TRIM8, SEC14L5, PDCD7, RPS26, OGT, PPP1R16B, SLC2A1, ATL1, FDX2, SNPH, SORCS1, ICA1L, S100A13, GJB6, AHCYL1, HMGB1, ST6GALNAC5, SYT12, TSC22D4, TMED4, NPTN, ADD1, HGS, HTRA1, DPP6, TXN, SLC38A1, SDCBP, KIAA1191, C6orf62, MEF2D, NUAK1, DRAP1, BAIAP3, SLIT2, SSR4, UHMK1, KHDRBS2, CRYM, ACTR1A, HAGH, PGM2L1, NDUFB3, CMC2, ELOC, ENDOG, ADAM11, UBTF, RCC1L, MMS19, LANCL1, EDF1, CALM2, MAP3K13, CPNE6, COX7B, FSCN1, SOBP, UQCRFS1, ESD, MAPRE2, CTXN1, DCXR, SYTL2, HPCAL1, SRPK2, MYEF2, DBN1, KCNV1, RPL7L1, HSPA1B, CSRP1, MYO5A, REX1BD, MZT2A, LZTS1, CLASRP, MMP17, RPRML, PLPPR2, SLC1A2, TMEM245, ERC1, PRDM2, CST3, CWC15, ATP5PD, CDK5R2, SPATS2L, SMIM13, SDK1, VPS11, CHKA, MEIS2, HNRNPH2, HSPH1, BTBD9, CELF5, YWHAH, CNOT7, PDPK1, ALDH6A1, LAPTM4A, ARMH3, MAFG, ATP6V1G1, SLC44A1, NEDD8, ADGRB1, ATP6V0E2, PPP1CA, TPRG1L, HSDL1, NR1D2, FADS2, ZC3H15, ERH, PCNX2, TOLLIP, CHN1, SHISA5, CDC42BPB, APOL2, MRTO4, AKAP8L, RASD1, CNPY2, OLFM3, UNC5A, ESYT2, CELF1, NUCB1, SMAD3, PAK3, WBP4, VIM, MT-ND4, GPC5, RNF187, OSBPL1A, ARPC4, TIMP3, RBFOX2, TAF1D, CD74, C9orf78, PLPP3, PIN4, COXFA4, WASL, PPP2R2B, MPG, TMEM222, UQCRH, TUBA1B, EMC4, PTGR1, CAMK4, SVIP, BRF1, TAX1BP1, CCDC6, RPL10A, NTM, BASP1, ATP5IF1, SPAG9, SERPINE2, GPC6, CHRD, RPL10, VPS35, PTPRG, CAPZA1, ANP32A, CHMP1B, ADGRL1, EIF3I, PMP2, FAM217B, MROH1, LRSAM1, INPP5A, MFSD6, B4GALT6, CACNB1, NRN1, EPDR1, CYB5R3, CXCL14, SPOCK3, KAT8, SORBS2, GRM3, SEC61B, HM13, ALDOC, SGTB, CMIP, HCFC1R1, ASPHD1, PAXX, SPCS3, HIGD2A, PCDHGA1, GGNBP2, ATP6V1G2, ARL16, RYR3, CTDNEP1, ZMYND11, PODXL2, SHC3, TRMT112, AGT, TMEM150C, RHOBTB2, SPP1, SAMD12, SHISAL1, OSBPL6, C1orf216, TRAPPC2, H3-3B, FRMD4A, PPP2CB, SEMA6B, ARIH2, CCDC12, DENND3, NAA38, ARHGEF17, DNAJC7, ATP6AP1, GADD45B, SLC6A17, MOSMO, CCNI, OGDH, HBB, RELL2, MIMS2, UBE2N, ITSN1, RPL18A, NRDC, PPP1R1B, SRP14, LDHA, HDGFL2, STAT4, SYNE1, SCN3B, TCEAL5, CHGB, RGS12, SSB, ELAVL3, NDUFV2, MEIS3, FYN, CIRBP, RPS2, ARPP21, PEA15, EML6, PCP4, PYURF, TCEAL3, RTL8C, CLSTN2, GFOD1, PHYHIPL, HID1, MYADM, ACADVL, FOXRED1, HAGHL, FAM13B, PTN, UPF1, MYPOP, C19orf53, LRP3, CYBC1, PHF14, PCDH19, PTPA, SPATS2, RAB5A, MAL2, RHBDL1, SFSWAP, RNF149, ARRB2, PAM16, CAMKK2, CPNE1, PTPN5, CTSF, ITGA7, NDUFAB1, PELP1, PPP1R12A, TMED9, ENSA, GNAL, TRIM28, CHST1, NR2F1, LUC7L, NDUFC2-KCTD14, MAPK8IP2, ANAPC11, ATP5MC2, QDPR, RORB, MBOAT2, HSPE1, TPCN1, SLC38A2, HRAS, NECAB2, PLXNA1, NDUFAF3, MTDH, FOXO3, MAOB, CASKIN2, FADS3, PKIA, JOSD1, LYRM2, BEX2, RPL24, NDEL1, SRSF8, DHX9, FTL, PTPRF, NUMA1, EHBP1L1, ZFPM2, RPL15, STX1A, SOX9, HIPK1, SLC1A4, PMM1, SLC27A4, AZIN1, TTYH1, RBP4, TMBIM6, BNIP3, DNAL1, NRSN2, DCLK2, MAP4, HSPBP1, CINP, ALDH2, CAMK1G, MAGI2, FUT8, PI4KA, QKI, CSMD3, PPP1R21, ATXN2, PRELID1, CLIP3, CTSD, NECTIN1, U2AF2, POU2F1, POLDIP2, ELOF1, AAMP, GTF3C1, PPM1L, ANKS1B, CDH22, GSTM3, MT-ND2, TAMALIN, RHPN1, PPP3CA, LANCL2, ITGB4, PMEPA1, NUDT11, PEF1, GNB5, MBOAT7, FNIP2, PPP1R14C, RUSC2, KIRREL3, PAQR6, LAMP2, ROBO2, MIB2, MARK2, EDIL3, NALF1, RPSA, HRH2, IQCK, EPN1, EXOSC7, CIB1, CCDC92, CACNB4, TEF, CSTB, ITGB8, PHYHIP, GABRA3, RHOT1, SDC4, ZNF91, CA10, CACNG2, CFAP298, PCBP1, GAD1, EEF1A1, ABR, TCEAL1, TF, SBDS, GALNT11, REPS2, MSANTD3-TMEFF1, DBP, FRA10AC1, GNPDA1, MICAL1, PDE1B, TESK1, NOMO1, LRRC4C, KCNC1, APBA1, BCL2L2-PABPN1, PTK2B, SKAP2, NFKBIA, GPR37L1, SLC30A3, NF1, IGFBP5, TSR3, PPFIA2, BOD1L1, YWHAQ, FGF13, TXNRD1, DNPH1, TPST1, NPTXR, ARF1, PARP1, SNRPF, GPR155, RIMS4, SERP2, ENOX1, RPL7A, NIPAL2, DYNLT3, ATP1A2, GATB, PITPNC1, CLSTN3, C1orf115, VXN, TESPA1, LMTK2, TSR2, HBA2, TUBG2, RASGRF1, ENHO, DYM, AP3S1, EEF1A2, DDX51, DGUOK, AGRN, UBE2B, ID2, HS6ST3, TOMM5, CORO6, TAGLN3, CLCN6, NPDC1, SSTR2, RPS16, KHDRBS1, PPME1, BMPR2, NLGN2, TCEAL6, CKMT1B, AP3B2, DAB1, AKAP5, GNPTAB, EIF4A2, CPLX1, DUT, SLC20A1, S100B, PI4K2A, GPC1, MTX2, KCTD1, GLS2, MGST1, CLSTN1, MAP7D1, MED29, PPID, DPY30, ZCRB1, LAPTM5, GTF2H5, DDX41, GRM7, GLRA3, ACAP3
